Paper: PMC6445770
Gene lists read by software from the paper's tables and supplementary files (Rummagene). Names were converted to human gene symbols, whatever the organism studied; row order is not kept.

Column: v1.xml-Table_1-Gene
Genes (44): ACTN4, ANKFY1, ANLN, ARHGAP24, ARHGDIA, CD2AP, CDK20, CFH, COQ2, COQ6, COQ8B, CRB2, CUBN, DGKE, E2F3, EMP2, FAT1, GAPVD1, INF2, ITGA3, ITGB4, LAMB2, LMNA, LMX1B, MAGI2, NPHS1, NPHS2, NUP107, NUP205, NUP93, PAX2, PDSS2, PLCE1, PMM2, PODXL, PTPRO, SCARB2, SS18, SYNPO, TNS2, TRPC6, TTC21B, WDR73, XPO5
